Source: Rummagene, which extracts columns of genes from supplementary tables. Genes are given as human symbols even where the study used another organism, and not in the table's order.

Genes (22): ELK3, ELK4, ERF, ESR1, ESRRA, ESRRB, ETS1, ETS2, ETV1, ETV4, ETV5, ETV6, FOS, FOSL1, FOSL2, FOXA1, FOXA2, FOXA3, FOXK1, FOXK2, FOXO4, FOXP1
Column: media-1.pdf-0-ELK1

Genes (22): KLF6, KLF9, LBX2, LEF1, MAFF, MAFG, MAFK, MAX, MAZ, MEF2A, MEF2D, MEIS1, MEIS2, MGA, MITF, MIXL1, MLX, MNT, MNX1, MSX2, MTF1, MXI1
Column: media-1.pdf-0-KLF4

Genes (22): PRDM4, RARA, RBPJ, RELA, REST, RFX1, RFX3, RFX5, RFX7, RORA, RREB1, RUNX1, RXRB, SIX1, SMAD3, SMAD5, SNAI1, SOX13, SOX18, SP1, SP2, SP4
Column: media-1.pdf-0-PRDM1

Genes (34): ATF4, BACH1, BCL6, CEBPA, CEBPB, CEBPD, CEBPG, ESRRA, FOS, FOSL2, FOXA1, FOXA2, FOXA3, FOXK2, GATA1, GATA2, GATA4, HLF, HMBOX1, HNF4A, IKZF1, JUNB, JUND, LEF1, MAFF, MAFG, MEF2A, NFATC3, NFE2, NFE2L1, NFIL3, NR2F1, NR5A1, PBX2
Column: media-1.pdf-2-TF_name

Genes (5): RXRB, SRF, STAT3, TEAD1, ZNF24
Column: media-1.pdf-3-PPARG

Genes (14): ATF4, CUX1, FOS, FOSL2, FOXK2, HNF4A, JUNB, JUND, LEF1, MAFF, MAFG, NFE2, NR5A1, PBX2
Column: media-1.pdf-4-TF_name

Paper: PMC10327179
